Paper: PMC2719799
Source: Rummagene, which extracts columns of genes from supplementary tables. Genes are given as human symbols even where the study used another organism, and not in the table's order.

Column: pone.0006585.s004.xls-Sheet1-Symbol
Caption: Glutamatergic and gabaergic raw data(0.61 MB XLS)  Click here for additional data file
Genes (557): EXOC6, NEURL1, PAFAH1B1, SPRED2, SLC7A8, TNIK, CADPS2, FAABTP, SLC6A8, CX3CR1, RHOQ, SEMA4F, LMNA, KIF5B, ADCYAP1R1, ADCY8, ASRGL1, APLP2, MPPE1, GNAI2, DHFR, DDT, GAS6, TNPO2, ZBTB7A, SYT5, NDFIP1, TMEM9, AMPH, SRSF9, TSPAN5, MAP3K1, CSNK2A1, SYN2, GJA1, PCLO, KYAT1, EZH1, FBXW7, DOCK1, FNTA, EXOC7, CTBP2, RAB31, LRRC8B, TULP3, ENAH, CEP68, SRR, SAT1, RASSF2, MOG, HSPA9, STYX, STAT4, WASF2, PLCB1, GOLGA7, MEGF10, PAK1, CSNK2A2, GOSR1, P4HTM, GATM, NPTX2, TNPO1, HACD3, CAPRIN1, SCAMP1, OAZ1, ACVR1, AIMP1, DST, SLC1A2, MARCKS, CRIM1, VCL, DSTN, AKAP12, MTHFR, NDRG3, HRAS, AP3B2, SRPRB, PLPP3, PGRMC1, ATP6AP1, FAM107A, SMS, CFL2, CSE1L, FKBP1A, GNA13, ROCK1, MED1, MAPK8IP1, STEAP2, CYTH1, SAR1B, DBN1, CELF1, GCA, CTNNB1, ARHGEF9, RIOX2, ITGB2, DTX1, CALM3, SOCS7, CNKSR2, SRPRA, SNX15, PRKAA1, ABAT, SPTBN1, PPFIA2, OPN3, SEC61B, LAMP1, PRKCI, SLC22A3, LARS1, TCFL5, PAX6, GABRA1, BTG1, RAP2B, SEC22A, VAMP3, ABR, GPHN, CNP, IL31RA, NAGPA, RHOBTB3, MAPK8, MAPK10, STK4, ARF1, SIAH1, GABBR2, ROBO2, SPTBN2, CNTNAP4, ADAM9, GNS, ARL8B, DGKI, PDE4C, DGKA, GLUL, PLLP, DNER, ARFGEF2, GAB1, ZCCHC10, UGT8, GMPS, RASSF3, GLS, VPS29, HOMER3, SEC63, EEF1D, ZEB2, PLEKHF2, CRK, IGFBP7, SYT4, DNAJC27, PIK3CA, ADGRL3, GNA12, TSPAN6, GRM3, SLIT2, B3GNT6, FAM174A, LGALS8, CNR2, RSBN1, KLK6, NDUFA13, CD47, CADPS, CNTNAP2, ARFGEF1, ORMDL1, KRIT1, ANK3, PDK1, SNAP25, CNTN1, SLC20A1, RNF138, PTK2B, COG5, RAB29, GNAI1, GEM, CORO1C, HTR2A, NEO1, DARS1, ASMTL, RREB1, PSEN1, ARL5A, OPHN1, ADGRL1, PAK3, RDX, PLP1, MAP2K4, PCYOX1, ETV1, UST, FBXO16, DTNA, RHOJ, GRIA1, GOT1, ADGRG1, SHC1, CYTH3, GCSH, NFAM1, NRXN2, YWHAE, TIMM17A, ADRA2A, MCF2L, CTBP1, HIPK2, CLTC, EPHA4, YES1, GABRA4, NCAN, KPNA4, PODXL, ASTN1, STK38, CALM1, SLIT3, ICA1L, P2RY4, MYCBP2, PTPN6, PDIA3, ATG10, APBA2, PTBP3, RASGEF1A, SNAP23, ADCY9, CEP126, PRSS3, NDRG2, POFUT3, MSN, SYNJ2BP, YWHAZ, SLC1A3, SNAP29, GPR88, ATP1A3, SLC22A5, DNAJC1, RABL2A, GDI2, FGF1, FN1, ROBO1, NFKBIA, FZD6, AZI2, NQO1, FADS1, PENK, IPO9, GRIPAP1, LPP, WDR26, LGALS1, SPRED1, CAST, BHLHE41, HES1, STUB1, TMOD1, SRP72, KPNA6, CPNE5, B3GAT2, ALDH6A1, PPP2R1B, FEZ1, ARHGAP9, JAG1, PPP2CA, PSG1, ZDHHC4, GRK3, GLUD1, DYNC1LI1, ASPA, GABRG1, CASP1, GABRA5, APP, NPY, PI4KA, SLC6A1, ATP1A2, COPA, ACTN1, SAT2, DDAH1, SYP, TMTC1, SOS1, SPAG9, CENPU, NSG2, PEX6, TPR, ZDHHC3, GPSM2, SEMA6A, THOP1, ARRB1, KHSRP, RIT1, NIPAL3, GABRD, RAB40C, GRPEL1, CABP1, ANKS1B, RAP1B, WASL, KNDC1, ACTN4, CLSTN1, STAT2, COL4A5, NISCH, SERPINB13, APOE, RAB24, HPCAL1, MAG, SMOX, EPHB1, RAB1A, PLEKHB1, STK3, NUCKS1, APBB1, PMP22, CARTPT, TLN2, RAB33B, CDC37, RFXANK, SEC62, KPNA1, COTL1, GNB1, PIAS2, TMOD2, CHST14, TMEM97, LZTS1, TFE3, GTPBP4, DUSP6, DOC2A, GRIK1, FGF2, TRAPPC6B, PPP1R3C, VDAC1, MORF4L1, SYPL1, GABRR1, GABRB1, RGS20, CAPZA2, KLHDC3, MAP4K4, IDS, LPL, MKNK2, PARK7, UAP1, LIN7C, EDNRB, RAB36, DLC1, TRAK1, NLK, CUL7, RER1, SEC24D, RAB10, KCNQ2, RAB2A, ARF4, VPS35, LRRC20, CLTB, ARPP19, PTEN, MBP, SCARB2, GABRG2, POU3F3, PANX1, RASD1, DLGAP1, ANOS1, ARL3, MYO5A, PPAT, MAPKAP1, FOXO3, CAMK2D, KATNB1, ATP1B2, RAB4A, RALGPS2, GCH1, S100B, SCN10A, RIF1, RNF146, PPFIA4, NSG1, IARS1, SV2B, FGFR1, ABI2, NRXN3, SLITRK4, CKB, KCNMB4, RERG, CIC, RPH3AL, SRSF1, RHOU, ITSN1, RAP1A, KPNB1, MAPK8IP2, TARS1, MAPK11, IL6ST, RAP2A, NCALD, RAB3GAP2, PTBP1, RAB18, USP14, ADNP, CDC42EP4, ARL1, NOP58, SNPH, CD9, ACTB, LAMP2, STAT3, RAB14, GNAI3, PPM1A, MAP2K6, FAH, PPP6C, CORT, NRXN1, SLC7A11, PALS1, CXXC5, ARPC5L, GABARAPL1, SPP1, RANBP2, AHCY, PTK2, MAP3K7, GNG5, TMED2, VAPA, RAB28, GFRA2, UBE2J1, VCAN, RAPGEF5, RTN3, GRIA2, MXI1, TMX1, SHISA5, FGF9, EPHA5, SMAD4, FGFR2, PAK2, ENPP2, G3BP2, PSAT1, BLOC1S6, SYT1, ACTA2, CD81, ARHGEF7, RIPK1, SSU72, CBLB, KPNA3, ENSA, ADCY3, GPM6B, NOVA2, JPH3, KCMF1, YWHAB, OBSCN, CDC5L, NOTCH2, ATP2C1, MAPK9, GKAP1, SLC16A14, RAB8B, RAPGEF2, PAFAH1B2, SPOCK3, NCK1, OGFR, ACTG1, GRB2, MAL, PTP4A1, NCDN, RABEP1, VAV3, MAPK1, GPRC5B, AGAP3, BCAT1, SUMO3, GRIA3, GRIN2A

Column: pone.0006585.s004.xls-Sheet1-Known_Genes_Gene_SymbolHippo_19-8-04txt
Caption: Glutamatergic and gabaergic raw data(0.61 MB XLS)  Click here for additional data file
Genes (523): STAT3, CAST, MKNK2, SYNJ2BP, ASPA, RAB40C, FN1, GLUL, SV2B, RAB8B, ABL2, HPCAL1, HIPK2, RNF146, BHLHE41, RAB33B, SEC22A, TMEM50B, VCAN, FKBP1A, PRKAA1, SMAD4, CELF1, EZH1, KPNA3, TNPO2, RAB31, AHCY, RIOX2, NQO1, RDX, PODXL, ARRB1, ZCCHC10, SYT5, USP14, PAK1, NSG1, GPM6B, SFT2D1, KCNQ2, OAZ1, SRPRA, CDC37, CDC5L, COG5, KPNA6, ROBO1, ADCY9, NISCH, APBA2, YWHAE, VCL, CHST14, PPP1R3C, BLOC1S6, HSPA9, GOLGA7, FADS1, RASSF2, GEM, GNAI1, SPRED1, RANBP2, TMEM97, LZTS1, EDNRB, ATP1B2, FGFR1, GOSR1, LRRC8B, CARTPT, NPY, CRIM1, LARS1, PIK3CA, ACTA2, CDC42EP4, KIF5B, MEF2B, SCAMP1, SPP1, SEC62, SLC22A5, EXOC6, MAG, CBLB, PMS1, MED1, WASF2, NLK, RABL6, PTK2, TRAPPC6B, DLC1, APLP2, RPH3AL, VAV3, PARK7, TMED2, GRIA2, MAPK8, STUB1, GABRB1, SYN2, GLS, DARS1, DBN1, SLC1A2, ADAM9, PPFIA4, CD81, PSAT1, ADGRL3, FNTA, ETV1, ITSN1, ABAT, CTBP1, KYAT1, ABI2, ARL1, PDIA3, GOT1, PLLP, PRKCI, ATP1A3, ASMTL, CTBP2, LGALS8, MAPK8IP2, NOP58, GNG5, ADCYAP1R1, IARS1, PENK, GNB1, LAMP1, PPAT, PAQR8, MCF2L, RAP2B, TMEM9, ATP2C1, GABBR2, KPNA4, CRK, GABARAPL1, ZDHHC4, HES1, GCA, GJA1, ANKS1B, ARF4, ADGRL1, DTX1, CEP68, SEMA4F, AZI2, NDRG3, PAX6, CX3CR1, SEC61B, MXI1, HTR2A, AGAP3, PIGF, STK3, FAABTP, POFUT3, LPL, APP, NAGPA, AK3, RAB14, GPHN, OBSCN, PSG1, GPR88, PGRMC1, TFE3, SYT1, MSN, PPP2CA, THOP1, SLC20A1, ENAH, ZDHHC3, FBXO16, PPM1A, FAM107A, BCAT1, MAP2K6, SRSF9, CXXC5, GNA12, NRXN1, SLIT3, NEURL1, AP3B2, SRP72, CAPZA2, DNAJC1, SOCS7, ACTN1, SHC1, ANOS1, ASRGL1, YES1, CALM3, CD9, ATG10, SMOX, SNAP23, JAG1, NEO1, KCNMB4, NSG2, GNA13, ENPP2, PTP4A1, IL6ST, MAPK11, GNAI2, SYT4, PLEKHB1, SLC7A11, SAR1B, SNPH, EPHA5, S100B, GRIK1, MAPK9, GRIA1, ADGRG1, DNER, SLC6A1, GPSM2, RAB2A, DDAH1, VPS35, GRIN2A, PRSS3, PPFIA2, FAH, ARL3, MORF4L1, PLP1, CNTNAP2, RAP1B, VAMP3, PTBP1, KRIT1, RAPGEF2, PPP2R1B, NDFIP1, PTEN, ROCK1, DOC2A, LRRC20, CORO1C, RNF138, GRK3, SNAP25, EMC7, ACTN4, RHOJ, UGT8, GABRA5, UBE2J1, VAPA, MYCBP2, MAL, C11orf24, TIMM17A, KATNB1, STAT4, ARPC5L, MAPK10, GTPBP4, GABRD, FGFR2, PAK3, SNX15, CASP1, CAPRIN1, SLC22A3, CSNK2A1, RERG, HRAS, SLC7A8, GDI2, ALDH6A1, DSTN, CYTH3, TMX1, KLHDC3, RAB10, P2RY4, KNDC1, GAS6, CLTB, TRAK1, RIT1, SLC16A14, DDT, FAM174A, DGKA, MARCKS, GNS, HACD3, APBB1, RAB36, PMP22, SCARB2, MBP, CSE1L, NFKBIA, ANK3, B3GNT6, GRPEL1, PPP6C, PDE4C, DHFR, RAP1A, GRB2, AIMP1, RASD1, TMOD1, MAPK1, DTNA, GABRR1, RAB18, ENSA, TMTC1, ITGB2, SEC63, IDS, PLPP3, CTNNB1, MAP3K1, GMPS, CFL2, CYTH1, RAB24, CABP1, SEMA6A, GCH1, CD47, SHISA5, SAT1, COL4A5, DYNC1LI1, CAMK2D, RTF2, AKAP12, ADCY8, FZD6, TSPAN6, C9orf72, CENPU, GABRA4, WASL, ZEB2, TSPAN5, STK38, CKB, STYX, KPNB1, AMPH, MAP3K7, SPOCK3, C18orf21, GAB1, RGS20, APOE, CNP, PANX1, RAP2A, GPRC5B, PAK2, SEC24D, ARL5A, RREB1, CNR2, ABR, RER1, PAFAH1B1, KPNA1, SOS1, PSEN1, DOCK1, PTBP3, DNAJC27, NCALD, SPAG9, GCSH, IGFBP7, PLEKHF2, ADCY3, GABRA1, GATM, KCMF1, ATP1A2, KLK6, MAPKAP1, YWHAB, SUMO3, TNPO1, LIN7C, MYO5A, MAPK8IP1, SYP, CLSTN1, VPS29, WDR26, VTA1, NPTX2, ZBTB7A, TPR, MTHFR, CPNE5, CNTN1, GFRA2, GKAP1, ADRA2A, GABRG1, CIC, SLC6A8, COTL1, RSBN1, NFAM1, EPHA4, DUSP6, BTG1, SCN10A, PALS1, NCAN, OPHN1, SLITRK4, PTK2B, SRSF1, RASGEF1A, YWHAZ, RAB1A, STK4, RABEP1, FGF9, NUCKS1, B3GAT2, PCYOX1, ACVR1, ARHGAP9, GNAI3, MPPE1, ACTB, UAP1, P4HTM, EXOC7, NIPAL3, ARPP19, SYPL1, CUL7, GRIA3, HOMER3, GABRG2, EEF1D, CLTC, PI4KA, CNTNAP4, ASTN1, NRXN2, IPO9, SPRED2, ARHGEF7, SPTBN2, CSNK2A2, MAP2K4, SNAP29, RHOU, RAB29, ARF1, UST, PLCB1, POU3F3, ARFGEF2, TMOD2, NOVA2, RIPK1, LPP, NDUFA13, FBXW7, MEGF10, TARS1, FEZ1, RFC1, SAT2, TLN2, PEX6, LGALS1, G3BP2, RHOBTB3, KHSRP, TCFL5, NCK1, SMS, GLIPR2, MAP4K4, SRR, MOG, CEP126, EPHB1, NCDN, STEAP2, CNKSR2, FGF2, NDRG2, SSU72, SLIT2, ARL8B, NOTCH2, GRM3, OGFR
